Paper: PMC10545698
Source: Rummagene, which extracts columns of genes from supplementary tables. Genes are given as human symbols even where the study used another organism, and not in the table's order.

Column: 41389_2023_493_MOESM6_ESM.xlsx-T_intersectionvsN_intersection-Gene_name
Caption: in cancer tissues (Log2 FC > 1.5, p < 0.05) (Fig. 1A, Supplementary Table **S1**)  Supplementary Table S1
Genes (742): PRPH WFS1 TMOD3 COL6A1 REPS1 S100A10 THOC5 WDR5 EXOSC8 SAE1 SEC62 SLC27A4 RPS27 AQP1 EHD1 THOC2 SYNPO2 HNRNPA2B1 SCAMP3 FKBP4 PRPF6 XRCC1 OLFML3 NELFA DSG2 SRP14 GORASP2 SOD3 PES1 RPS9 ATP6AP1 CLPTM1L CBX3 MYH11 UBE2Q1 OGN WDR4 BAG2 USP10 HDHD2 PUM2 GIGYF2 TPR HMGB2 SGPL1 RPL10 TNXB FEN1 HSPA12A NRDC XPO4 TFRC SRPK1 MAP1B IDI1 DPP3 ESD CTDP1 AQR SNRNP70 GAR1 LRP1 SGCB EPHX1 ZC3HC1 PSME4 PHF5A NMD3 MAP1A PYGM TNS2 RPS12 PRP4K RHOT2 THUMPD1 ANXA6 RBBP4 MCM2 TAGLN ANXA8L1 SLIRP SUMO1 DDX21 PAK1IP1 CES1 RPS11 PARP14 PGM5 NOP2 MRPL11 SELENBP1 DHX16 OSBPL10 RBM26 PTDSS1 CSTF3 TPPP3 ELP2 PPIL4 ACTN1 TMED5 PSME1 CAVIN3 VCL BTF3L4 RPS21 GID8 TCEA1 PSMA5 PURA AGRN CDK11A PPP1R12C PRKD2 TM9SF2 SH3BGRL SNRPC HYI SFRP1 HNRNPF NUP107 SPTAN1 WDR43 LMOD1 CPSF3 POGZ SART1 RPL32 DDAH2 CKB SNRPB MSH6 DHX30 ARFGAP1 TAP1 CD46 NCALD ABRACL GNG12 YTHDF2 EHD2 RPS6KA1 PRPF40A XPO5 ALDH1A1 CFD AK1 TNPO3 MSH2 GOSR1 HAT1 OSGEP SF3A1 CPSF1 CAPZA1 STXBP2 RRP12 HNRNPC NT5C3A SET PYM1 BIN1 TAP2 GALNT7 GIPC1 SORBS1 QDPR DNAJC9 RPL11 CYB5R3 SLMAP MRPS22 MXRA7 RBM4 LGALS1 ABI3BP DHX15 TCOF1 ATP2C1 AUP1 PPP1R12A SERPINB5 LAMB3 OSBPL1A DHX9 ARFGEF1 PTGIS NDRG3 GNL3 SERPINA1 MTR RPL9 BCAS2 MCM3 LUC7L MCM4 SH3D19 LRRC8C MCM6 CHERP PUS7 GOLPH3L LYAR SREK1 ATP2B4 DDB2 HTATSF1 ANK2 CLPTM1 FAM3C RPS4X GPD1 LACTB NEXN LSG1 TMX1 ARHGEF37 PGAM5 BACC1 BYSL HEATR1 RPS10 OAS2 COL28A1 CFL2 MYLK AKAP12 DNAJA1 CFB EIF3J NUP62 PARVA NCOA5 CIAPIN1 PI4K2A HSPH1 ILKAP METTL3 LIMS2 ZNF207 PDAP1 RPL7A RNF31 SFPQ MYCBP TXNDC12 NUP88 TBC1D10B SF3B5 PPP1R8 PLIN1 TUBB2A RBM8A INTS13 RPS8 SMPD4 IRF2BP1 VTA1 SNRPD1 MAP3K20 SYNM DPYSL2 PALLD MRPL37 AOC3 RPS18 PGD CSRP1 ARID1A FABP3 RPS16 TCIRG1 YLPM1 ARMCX3 MRTO4 MTA2 ERO1A HTATIP2 SLC8A1 THRAP3 RPS20 THOC6 TRIM29 TMEM87B TRIP12 DCTPP1 PRMT1 SAFB DEF6 FERMT2 TPM1 EXOSC4 HNRNPAB RSU1 MRPL27 CERS2 SF3B1 SYAP1 DCN ENTPD1 GFM1 GOLGA4 DCLK1 GATAD2B PPP6R1 CPPED1 CDC5L SNRPF CCDC97 VMP1 TP53RK ASH2L MORC3 GPD2 MPG TP53BP1 SMARCA4 ARHGEF17 SRSF9 DAG1 MYO1G RNF40 RSF1 GLMN AKAP9 ACTG2 NSUN2 PSME3 PEX14 RAVER1 STAG2 PABPC1 FUBP1 HNRNPD MED23 APOBR CHMP4A PTPRF NUP54 HMGB1 CD81 LARP1 FSCN1 SRSF10 ACTA2 VIRMA MYO6 NUP160 IL18 CACYBP CRYL1 PDCD11 BUB3 CORO1C DPF2 NUP50 BCCIP ROCK2 PARP12 TOP1 FLNA TMEM106B CRYAB MCMBP MCAM RCC1 BID CNOT1 DDX23 WTAP DSTN PHLDB1 ASCC3 LDB3 S100B WDR36 TRRAP EIF4A3 PI16 GNA11 TSR1 PRKACB SSR1 PAPSS1 REL GNAO1 GPX3 PAPOLA PPM1G MATN2 BOLA2 CNTN1 ITGAL CLINT1 ITPR1 RBM25 SCAF11 LAMB2 PARP4 OCIAD2 XAB2 DES TMED3 PRPF3 FBLN2 ST14 RRAS SNRPA1 TIA1 ISG15 CAV1 BCLAF1 STMN1 UBE2O TCERG1 ZC3H14 FRYL RPRD1B HSPA12B STBD1 DMD EZR EML1 IRF2BPL CYBRD1 STEAP4 PTPN1 ANTXR2 OLFML1 CASP3 ATL1 GRN COL6A2 EFTUD2 DIAPH2 MRPL39 RPS14 RPAP3 UCHL5 BIRC6 NUDT5 PEA15 RAB23 PRELP RNF20 DHX38 CDC42BPA ACO1 NUP155 PA2G4 ENDOD1 TACSTD2 CLPP FABP5 RCC2 CYRIB PRKG1 PPID PREB CMPK2 AK4 TRMT10C VAMP8 GTF2B SPTBN1 GNAQ TBCEL LMNB1 EPB41L2 SRSF6 STX5 SRRM1 PIH1D1 ADH1B F11R GRIPAP1 KANK2 ANKRD28 YBX3 MAOB PRRC2C CNN1 RING1 GBA1 SEC61A1 CWF19L1 CEBPZ CLPB NOP58 SIN3A COL14A1 PTPN6 SPON1 TAF10 TIMCC CACNA2D1 TAPBP ADH5 TRIM33 AKAP8L ZNF638 ITGA1 ADNP CD200 SF3A2 PPWD1 ASPA RTF1 SYNE1 PRUNE2 XRN1 MYBBP1A TLN2 RNF213 WDR18 MARK2 PPAT SPARCL1 LMCD1 PSPC1 UBL4A SRP9 AOX1 MRPS34 HSP90AB1 ILK HNRNPM GNPAT DIAPH1 ZFYVE16 TXNRD1 CAVIN2 MFAP5 NLRX1 SNW1 ADIPOQ LY75 OGFR DKC1 RAB34 PNN ATXN2L DIDO1 PRMT5 PDLIM7 CNOT9 RFC3 RBM14 RIPOR1 MEIS1 GLIPR2 NEDD1 DUSP3 PEX11B NXF1 CSTF1 RANGAP1 SMTN LRBA HNRNPA1 MSRB3 FHL1 PPIG RBM15 JAM3 GRHPR RSL1D1 PDK2 CSE1L CNOT2 MYL9 HSPA14 VAV2 RPL14 NUP188 RBM17 TNS1 ITGA5 TFIP11 SORBS2 SMARCE1 SLTM RALGAPB MRPS5 NAT10 DPYSL3 LAMC2 PPP1R10 NCAM1 SUPT5H UBAP2L HSF1 SYMPK LHPP ARHGAP1 TES INTS5 NT5E HEATR5B TXNL4A SVIL RBM39 PRKAB2 CHMP4B RPL13 PSAP SORBS3 PELP1 PPP4R2 DNAJC8 TGFB1I1 LARP7 SUPT6H PYCARD RPL18 WBP11 FLNC LIG3 DNAJC2 PLIN4 SNU13 SDF2 NLN PYGB ARL6IP5 SGCD FBN1 TMX2 LPP PUF60 UPF2 NUP35 QKI COG3 IRAG1 DDX39B RPL17 SEC16A SMARCD2 SF3B6 CASP7 RPL22 CTR9 NELFB COG4 TMEM33 BRIX1 NUDCD1 GPKOW ABCF3 DTD1 PCNP STAT1 SF3B3 RPS27A MIEN1 NCSTN OSBPL11 DSP PPP4C TLN1 DDX27 CTBP2 GMIP SDF4 FBXL18 MRPS30 SON TMEM165 SHTN1 CTNNBL1 PLRG1 CASP6 RPS3A BRI3BP MTREX SGCE PPP1R18 MYL6 SNRPB2 TTLL12 RECK NOSIP THOC1 NUDT1 FIP1L1 SYNE2 NCBP1 ANP32B ZC3H4 TMF1 CDH3 SLC1A5 SNTB1 TM9SF4 POLR2H BAIAP2L1 EXOSC5 MMS19 HDGF ALDH1B1 HSPB6 NHP2 IPO11 JUP SNTB2 ITGA2 PRKDC LUM EIF2B4 DHX36 ZCCHC8 CAP2 RPS13 PI4KB GTF2F2 HNRNPU AHNAK CAMK2G PPP6R3 EBNA1BP2 ALDH2 RRAS2 TMEM70 TMEM201 CD2AP TECR DBR1 SRSF11 UCHL1 SSPN DNAJB4 RPRD2 PSMA4 GALNT1 NUP85 TOMM40 KDM3B NELFCD CAVIN1 ITGA7 POGLUT3

Column: 41389_2023_493_MOESM8_ESM.xlsx-Sheet1-Unnamed_0; 41389_2023_493_MOESM8_ESM.xlsx-Sheet1-Unnamed_8
Caption: on the list of proteins that might interact with WDR4 (Fig. 4A, Supplementary Table **S3**)  Supplementary Table S3
Genes (38): EXOSC5 FKBP15 ASAP2 BRD8 YTHDF2 ARCN1 DHX29 PFKP APMAP PWP1 VIRMA EMG1 NSMCE2 HS2ST1 KRAS UPRT FUS NDUFS7 PPP2R5D METTL1 UBXN1 CTSB CCDC134 GTPBP10 MED11 EEF1E1 MPDU1 SERPINC1 SDF2L1 RBMX2 MTERF3 WDR4 DDX20 SRSF9 CHMP1A SLC2A1 SF3B5 MED10

Column: 41389_2023_493_MOESM7_ESM.xlsx-Sheet1-Gene_Symbol
Caption: identified the top 500 genes that affect the prognosis of bladder cancer (Supplementary Table **S2**)  Supplementary Table S2
Genes (327): ADRA1D SHISAL1 HAUS4 ETV7 IGSF10 NAP1L3 AGER DUSP14 CUEDC1 BCL2L14 PLEKHF1 ZNF266 VSTM4 DTNA SURF4 SOBP CPT1B PID1 CRB3 COL14A1 CRMP1 SVIL FKBP9 CFAP44 GHR SORCS1 VWA3A HYAL3 CALU ANXA1 MAP1A EML1 EPN2 SNX29 COL8A2 CDH11 NFKBID AP2S1 FADS1 PPT2 DNAAF19 CNRIP1 CHRDL1 CSTF3 HYCC1 CSAD ORMDL1 PSCA MAN1B1 COPZ1 ARMH4 THBS4 TCIRG1 TLL1 MITD1 CASQ2 MXRA7 CYP2W1 PCDHGA4 AIFM3 SLC10A5 HHIPL1 DSEL DYM NFIA PROS1 HACD4 FSIP2 TMEM11 CERCAM IL9R COLGALT1 AVPR1A DIXDC1 SLC26A8 NGF CRYAB LRRFIP2 BHMT2 AOC2 TSPAN7 GSTT2 EPHB6 RUFY4 PCDHB7 AARD TCHH AOC3 DAD1 USP13 JAM3 CPA4 FLRT2 TRIM38 PVR UGT2B15 MSRB3 FLNC GALNT16 SLC45A3 MT1X PILRB CCL15 ATP8B2 FHL1 FGF10 LYPD6 RNF26 ENPP1 SEMA6D EFEMP1 REXO2 PCSK5 MFRP BOC EPHA6 ANKRD13B SLC7A9 GAS6 NRXN1 KCNB1 LRATD2 PCSK9 MCF2L NEGR1 SPRN MFSD11 NTN5 PPARG FXYD6 RGMA ATAT1 APOL4 PPFIBP2 POU5F1 RHBG ZNF700 ZNF559-ZNF177 FKTN PLEKHS1 ADRM1 RHOJ PLA2G2F POLR3G ECRG4 TPH1 SLC9B2 C2orf15 MYLK JAM2 TST ZNF521 ZNF195 GAP43 MCFD2 KLK5 EHBP1 RAD9A HADHA TIMM22 UCP3 DCHS1 SMAD6 KLK6 APOL1 EVC TSEN2 SPOCD1 PRELP BAIAP2 PCDHGB2 EMC2 TIPE3 NRXN2 CCDC14 UCHL1 GKN1 SMIM10L2B ZSCAN9 FAM187A SND1 ADAMTS18 SLC16A8 BCHE FAM110B OSBPL6 SNED1 PRKG1 SETBP1 ANXA5 HTRA1 FBLN5 SERPINE2 RAD51B PCDHB12 ZDHHC21 GPR37 SUCLA2 ABCC9 PLA2G1B POGLUT1 AVEN SYNPO2 CXorf38 ADCYAP1R1 KLRK1 DEGS1 DEPDC5 HSPB7 OSBPL10 NTMT2 DOK7 C14orf132 SPON1 HOXB3 CPE ZFP14 LDLR GSDMB ZHX3 KLHL4 INSYN1 TPST1 ADAMTS16 CLSTN2 F10 MAP1B PCDH18 VCL DEDD2 PCLO AHNAK UNC5CL CYTH3 PTGIS PTPN6 PALLD LSS CISD1 HSPB6 GLG1 ESYT2 PPP2R3B DRD2 NTN4 HNF1B ADAMTSL3 GPBP1 ALDH1L2 OFD1 SPAG4 IL1RAPL1 SLC4A5 SGK2 KANK4 METTL24 NRG3 ECHDC3 VAMP4 TOP3B FAM171B TGFB1I1 BEND5 ACSS3 SKAP1 WDR4 AHNAK2 LIPM ABL2 NCAM1 TTLL7 PLD1 GET3 SPATA31H1 CLEC2D SHTN1 SLC27A6 CLDN15 SCN7A TBX3 GCNA EMP1 OSBPL7 HEYL PTPRD ADAMTS3 DLEC1 USF1 ESD RAD54B CCIN ANXA6 STK32B MEOX2 P3H4 DTD2 ABRACL CHL1 ARL4C LAMA2 ECM1 TEX10 CALM1 POLB AKAP6 TNFRSF14 GPR25 GATA2 PATZ1 POGLUT3 CALD1 TTLL3 RAC3 GXYLT2 MZF1 FGD4 CACNA2D1 OGN MAP2 HS6ST2 PDE1A CBARP PCDHGA2 UBA7 LHFPL6 ADAMTS15 SLC60A2
